Paper: PMC2766021
Source: Rummagene, which extracts columns of genes from supplementary tables. Genes are given as human symbols even where the study used another organism, and not in the table's order.

Column: v1.xml-Table_1-Ligand
Genes (14): WNT11, WNT7B, WNT4, WNT10A, WNT3A, WNT8A, WNT8B, WNT5A, WNT2B, WNT6, WNT7A, WNT5B, WNT1, WNT16
